Paper: PMC7840052
Gene lists read by software from the paper's tables and supplementary files (Rummagene). Names were converted to human gene symbols, whatever the organism studied; row order is not kept.

Column: pone.0245749.s003.docx-0-Symbol
Caption: up-regulated and 64 were down-regulated. The gene expression sequence tags (EST) are shown in **S3 Table**  EST analysis of differential gene expression.(DOCX)  Click here for additional data file
Genes (106): AASS, ABCA3, ACADVL, AIFM1, ALDH18A1, ALDH2, ALKBH4, ALOX15, ATP1A1, ATP2A2, ATP5ME, ATP6V1F, ATP7A, BLVRB, CFTR, CIAO3, CLIC2, COQ6, COX7A1, CP, CRYM, CTBP2, CYB561, CYBA, CYBRD1, CYP1A1, CYP26A1, CYP7A1, CYP8B1, DDX28, DDX39B, DECR1, DECR2, DHCR24, DHDH, DHX16, FADS1, FMO1, FMO3, FOXRED1, GET3, GPX1, GSTO1, HADH, HAO1, HAO2, HELB, HELQ, HMOX1, HSD17B10, HSD3B7, HSP90AA1, HSPA5, IFI30, INO80, IVD, IYD, KATNAL1, LDHA, LOX, LTC4S, MAOA, MDH1, MGST3, MSRB1, MT-CO1, MT-CO2, MT-CO3, MT-CYB, MT-ND1, MT-ND2, MT-ND3, MT-ND4, MT-ND4L, MT-ND5, MT-ND6, MTREX, MYO1E, NDUFA9, NDUFB4, NDUFB7, NDUFB8, NDUFC2, NDUFS1, PARK7, PDHB, PDIA6, PEX6, PFN2, PLOD1, POR, PRDX2, QDPR, RFC5, RTN4IP1, SC5D, SELENOS, SESN2, SORD, TAP1, TMX1, TP53INP1, TRMT9B, UBIAD1, UGDH, VAT1
